Paper: PMC2966331
Source: Rummagene, which extracts columns of genes from supplementary tables. Genes are given as human symbols even where the study used another organism, and not in the table's order.

Column: 1471-2164-10-S2-S10-S2.xls-Sheet1-Locus_name_alias
Caption: was carried out using the CHORI protocol http://bacpac.chori.org/overgohyb.htm and a four-dimensional filter hybridization procedure [4**2**]  Additional file 2List of overgo probes used for the second screening of the condor BAC library  Click here for file
Genes (125): AGTPBP1, AGXT2, ALDH1A1, ALDOB, APBA1, ARHGEF39, ATG12, B4GALT1, C1QTNF3, C9orf72, CCDC125, CCNH, CHRNB3, COMMD10, CRHBP, CWC27, DDX4, DENND4C, DMRT1, EDIL3, ELAVL2, ENC1, ERCC8, FANCC, FBP1, FBXO4, FOCAD, FRMD3, FST, GDA, GFRAL, GNG10, HABP4, HINT1, HMGCR, HNRNPK, HOOK3, HSD17B4, IDUA, IFNB1, INIP, IQGAP2, ISL1, JAK2, KCNN2, KIF27, KLF4, LPL, LURAP1L, MAP1B, MIB2, MOCS2, MRPS30, MUSK, NAA35, NADK2, NEK6, NFIL3, NIPBL, NOAZFP, NR4A2, NRG1, NSA2, NUDT2, NUP155, OASL, OSTF1, OXCT1, PAM, PCSK5, PIGG, PLAA, PLIN2, PLK2, PMPCA, POFUT3, PPIP5K2, PRXL2C, PSMD5, PTBP3, PTCD2, PTPRD, PUM3, RAB14, RAD23B, RCL1, RGS7BP, RIOK2, RORB, RPS15, RPS23, RPS6, RYBP, SELENOP, SETD9, SH3GL2, SHB, SKP2, SLC1A1, SLC24A2, SLC24A4, SLC28A3, SLC30A5, SMARCA2, SREK1, SSBP2, ST8SIA4, SUB1, TENT2, THBS4, TMEM167A, TMEM175, TMEM267, TMOD1, TNPO1, TUT7, TYR, TYRP1, UBAP1, UGCG, UHRF2, VCAN, VLDLR, WDR70, ZNF462

Column: 1471-2164-10-S2-S10-S4.xls-Sheet1-Gene_Marker_alias
Caption: total number of condor BAC-gene or other sequence assignments is almost 670 (Additional file **4**)  Additional file 4Database of condor BACs positive for known avian genes, markers and other sequences  Click here for file
Genes (134): AANAT, ABHD2, ACVR2B, AGRN, AKR1B1, ALDH2, APBA1, ARHGEF39, ASIC2, ASZ1, BAG1, BMP4, BMP5, BRD3, BRF1, BTK, C1QTNF3, CA2, CAPZA1, CAPZA2, CAV1, CAV2, CCDC88C, CCT2, CD28, CDC14C, CFTR, CHRNB4, CNTFR, CTTNBP2, CTTNBP2NL, CYP17A1, DCAF12, DDX4, ELAVL2, EMP1, ENG, EPB41L4B, ERP44, FASN, FBXO4, FBXW2, FGF2, FGFR3, FOS, FST, FUT4, FYN, GABRA1, HABP4, HSPA5, INIP, IQGAP2, IRX1, ISL1, KCNN2, KDM4C, LYN, MC1R, MET, MFGE8, MOCS2, MOS, MYBBP1A, MYC, NEK6, NFIB, NFKB1, NFX1, NINJ1, NOAZFP, NPY2R, NPY5R, NR3C1, NRDC, NSA2, OCA2, OXCT1, PAFAH1B2, PAX3, PAX5, PCSK5, PENK, PER2, PGM5, PLK2, PPM1J, PRKAA1, PRNP, PSMD5, PTPN21, RAF1, RAG1, RARB, RIC1, RPL4, RUNX2, RYR2, SLC24A2, SMARCA2, SNCAIP, SSBP2, ST7L, ST8SIA4, SUB1, SUPT3H, SUPV3L1, TAFA3, TAGLN, TAL2, TES, TFEC, THBS1, TJP1, TNPO1, TRIM29, TRPM7, TXN, TYR, TYRP1, UBAP1, UBE2R2, UBE3A, UBQLN1, UHRF2, USP20, USP5, WDR70, WNT11, WNT2B, YES1, ZBTB43, ZC3H14, ZNF462
